Source: Rummagene, which extracts columns of genes from supplementary tables. Genes are given as human symbols even where the study used another organism, and not in the table's order.

Genes (8): NR1H2 MRC1 RAD52 MLH1 BRCA2 BRCA1 HR POLD1
Column: mic-07-162.nxml--Pathway
Caption: **Table1**  DNA repair genes assayed in Saccharomyces cerevisiaeMSH2MLH1RAD18RAD51DRAD52//KU70/XRCC6XPD/ERCC2POLEPOL3

Genes (6): MSH2 RAD51D MLH1 RAD52 RAD18 POLE
Column: mic-07-162.nxml--Human_gene
Caption: **Table1**  DNA repair genes assayed in Saccharomyces cerevisiaeMSH2MLH1RAD18RAD51DRAD52//KU70/XRCC6XPD/ERCC2POLEPOL3

Paper: PMC7328678
